Paper: PMC9054801
Source: Rummagene, which extracts columns of genes from supplementary tables. Genes are given as human symbols even where the study used another organism, and not in the table's order.

Column: 41598_2022_11050_MOESM4_ESM.xlsx-Sheet1-Supplementary_Table_3_The_autophagy-related_gene_downloaded_from_the_HADb_website_The_autophagy-related_genes_were_obtained_from_HADb_website
Caption: (http://xenabrowser.net/datapages/), and these data were used as a training group. Microarray datasets (GSE57495, GSE78229, GDS4**3**)  Supplementary Information 4
Genes (221): AMBRA1 APOL1 ARNT ARSA ARSB ATF4 ATF6 ATG10 ATG101 ATG12 ATG13 ATG14 ATG16L1 ATG16L2 ATG2A ATG2B ATG3 ATG4A ATG4B ATG4C ATG4D ATG5 ATG7 ATG9A ATG9B ATIC BAG1 BAG3 BAK1 BAX BCL2 BCL2L1 BECN1 BID BIRC5 BIRC6 BNIP1 BNIP3 BNIP3L CALCOCO2 CAMKK2 CANX CAPN1 CAPN10 CAPN2 CAPNS1 CASP1 CASP3 CASP4 CASP8 CCL2 CCR2 CD46 CDKN1A CDKN1B CDKN2A CFLAR CHMP2B CHMP4B CLN3 CTSB CTSD CTSL CX3CL1 CXCR4 DAPK1 DAPK2 DDIT3 DIRAS3 DLC1 DNAJB1 DNAJB9 DRAM1 EDEM1 EEF2 EEF2K EGFR EIF2AK2 EIF2AK3 EIF2S1 EIF4EBP1 EIF4G1 ERBB2 ERN1 ERO1A FADD FAS FKBP1A FKBP1B FOS FOXO1 FOXO3 GAA GABARAP GABARAPL1 GABARAPL2 GAPDH GNAI3 GOPC GRID1 GRID2 HDAC1 HDAC6 HGS HIF1A HSP90AB1 HSPA5 HSPA8 HSPB8 IFNG IKBKB IKBKE IL24 IRGM ITGA3 ITGA6 ITGB1 ITGB4 ITPR1 KIF5B KLHL24 LAMP1 LAMP2 MAP1LC3A MAP1LC3B MAP1LC3C MAP2K7 MAPK1 MAPK3 MAPK8 MAPK8IP1 MAPK9 MBTPS2 MLST8 MTMR14 MTOR MYC NAF1 NAMPT NBR1 NCKAP1 NFE2L2 NFKB1 NKX2-3 NLRC4 NPC1 NRG1 NRG2 NRG3 P4HB PARP1 PEA15 PELP1 PEX14 PEX3 PIK3C3 PIK3R4 PINK1 PPP1R15A PRKAB1 PRKAR1A PRKCD PRKCQ PRKN PTEN PTK6 RAB11A RAB1A RAB24 RAB33B RAB5A RAB7A RAC1 RACK1 RAF1 RB1 RB1CC1 RELA RGS19 RHEB RPS6KB1 RPTOR RUBCN SAR1A SERPINA1 SESN2 SH3GLB1 SIRT1 SIRT2 SPHK1 SPNS1 SQSTM1 ST13 STK11 SUPT20H TBK1 TM9SF1 TMEM74 TNFSF10 TP53 TP53INP2 TP63 TP73 TSC1 TSC2 TUSC1 ULK1 ULK2 ULK3 USP10 UVRAG VAMP3 VAMP7 VEGFA VMP1 WDFY3 WDR45 WDR45B WIPI1 WIPI2 ZFYVE1
